Paper: PMC10545940
Source: Rummagene, which extracts columns of genes from supplementary tables. Genes are given as human symbols even where the study used another organism, and not in the table's order.

Column: mmc2.xlsx-Supplementary_Table_S2-Unnamed_2
Caption: Supplemental Figure S6
Genes (532): RPS7 CCDC9B CSTB CDA HNRNPUL2 SHROOM3 RPL5 PLPP2 ATP5MG CHTOP RPL10 HGS NONO PTPRF RPS2 DSTN RPL29 SLC25A6 SDF2 RPL36 PSMC3 HNRNPH1 HPRT1 FYTTD1 PRDX1 RPL8 TXN2 MT-CO2 RPS24 SSBP1 SPINT2 ALB HNRNPD KRT17 H2AX RPP30 NSMF NPM1 CMPK2 ATP5F1C LDHA HNRNPUL1 H1-4 SPRR2E MT3 RPL26 PPIA SDHA RPL13A RPL18 MIMS1 KRT5 UQCRC2 LYZ ENY2 KPNB1 S100A6 RPL7 H1-3 EMD IMPDH2 ELOB STEAP3 JUP RPS12 SNRPD1 TNFRSF1A ANO1 UQCRH RPL24 GNB2 YBX1 OR2L2 RPS4X LSR KRT77 DNAJA3 MDK RPL32 SHC1 HRNR ATP1A3 YWHAH LMNA LGALS1 MYCBP S100A9 NEDD4L CIRBP SFN ZFP91 PSAP RPL36A CMIP MRPS18B SRP9 SLC4A7 TUBA1A KRT8 SNX17 NOTCH2 MRPS23 PLXNB2 H1-5 C1QBP SLC25A5 AKR1C4 RPS15 NME2 PTPA ATP5MK PCBP2 HLA-A JUNB PFDN2 NHP2 AXL TUBA4A KLHDC10 DPM1 CDC42 CD320 RAMAC DNAJB6 HSPE1 ALDOA RPL9 ATOX1 TNFAIP2 HSPD1 SEPTIN7 SMURF2 SNX12 PFDN6 STX10 RPL39 SLC16A3 SUSD6 MRPL50 PRSS3 SDF4 RPS15A HNRNPDL RPL6 CTNNB1 PSMA5 RBM14 RPS10 ELOC TFRC ERRFI1 RPSA AURKAIP1 AXIN1 NOL12 EPHA2 FBXO2 EIF3J DNAJA2 HNRNPA0 MARK3 KRT6B PGAM5 FHL2 PSME1 MYL12B SRP72 PHB2 FYN CYCS CFL1 TMEM33 MRPS15 MRPS35 SKP1 RPS25 MRPS16 PABPC1 ADAMTS15 KPRP HSP90AB1 MAP7 RPL30 MAP3K20 POLDIP3 B2M DSP EIF5A PDZD11 TXN OSMR HSP90AA1 RPL31 TOMM22 RPS9 SULF2 RPLP2 PCMT1 TECR CLTC YWHAZ HSPB1 TUFM TRMT112 PPHLN1 PTPRK RPS16 TCOF1 RPS28 CALM1 ILF3 ASPH RPL27 RPL13 RPL37A RPL35A SBSN SERBP1 FLNA RPL28 S100A10 TECRL SRSF3 SEC61A1 TFAM DYNLL2 TSLIG3A CALU TAF15 G3BP2 GRB2 ITGB4 CCT5 ATP5ME SNIP1 XPO1 IPO9 JAK1 SLC39A1 BAG2 RPS5 ZG16B TUBAL3 NOL7 RHOF SLC16A1 HNRNPU HADHB LRP10 ATP2A2 GATD3 PWP1 PSMA4 RPL19 CIP2A ITCH HSPA6 CDC37 UCHL1 FUS SLIRP EEF1A1 RPL7A NOTCH3 MRPS31 SLC25A4 RPL4 MRPS7 FAU YWHAQ SNRPD2 HSPA2 RPL34 SART1 RTRAF LTBR HNRNPA3 RPS27 RPL12 PSME2 MRPL14 DDR1 NOTCH1 DEFA1 HINT1 RPL37 MDH2 IL13RA1 KRT7 EPHA6 TUBB4B AHNAK LSM14A GNAI3 H1-2 YBX3 NCBP2 STAU1 HSPA1L RPS19 GRN RNF149 TUBB H4C1 HSPA8 RPS8 CLTB PFN1 KRT6A EPHA7 CALML5 DCD RPS3 PRSS1 SQOR DDX21 KRT1 IGFBP3 HSPA5 PABPN1 ENO1 RNMT PNKD VANGL1 RPS6 ACAT1 RAB8A MRPS17 RPL35 IL4R ZNF579 AIFM1 KRT16 DNPEP RPL38 HSPA9 STX6 RTCB MRPL54 PCBP1 CDCP1 CCDC86 PSMD2 SERPINH1 LDHB LRP12 FBL MRPS28 DNAJB11 KCNH1 DNAJA1 SQSTM1 RPS13 RPS27A RPL21 KRT9 PSMD13 RPS21 SLC25A3 KRT14 SLC3A2 DDX6 ERH H2AC4 HNRNPA2B1 PSMD14 EWSR1 XPOT PSMD7 RPL14 RPL23 ATP1A1 MAP1B RPS17 VPS29 TMEM59 PKP2 SAFB KRT74 SLC12A7 DKC1 CSNK1G2 PARK7 H2BC11 RPS14 SSR1 FLG2 HMGA1 HNRNPA1 CPNE8 FKBP4 ARF3 GTF2I NOP16 CACYBP HNRNPAB PNN ARRDC3 KRT10 SLC25A13 SUB1 ERBB2 RPL36AL TUBB6 SPTLC1 NDFIP1 RPS29 NDUFS6 RPS27L EBNA1BP2 RPL3 MRPL23 DUT ALYREF PSMB1 RPL11 SLC20A1 EPHA4 PKM DDX28 PSMD3 RPL23A TPI1 VGLL1 DSG2 S100A11 KRT24 HNRNPK PSPC1 MRPL57 CCDC74A COXFA4 ARF4 KRT78 HLA-C LAMTOR1 PFDN1 TSLIG3B SFPQ ANXA2 TNFRSF10B RPL27A SDF2L1 COX6C RPL17 THRAP3 PABPC4 RBMX EIF4G3 PHGDH SNRPD3 RPL18A RAB34 ROBO3 KRT2 BCLAF1 MRPS12 CTNND1 EIF4E2 CSTA PRRC2C RPS11 ACTB MCRIP1 NUCLEOLIN TIMP3 MRPS18A EGFR S100A13 C11orf98 DDX41 GNL2 RANBP1 YBX2 ITGA6 TMEM39A RPS18 PSMC2 RPS3A RPL10A RUVBL1 SRP14 BLMH SNX3 GRPEL1 RPL22 HSPA1A H2AZ1 G3BP1 HNRNPC H2BC12 ZDHHC13 DNAJC19 PRDX2 SNX27 TNFRSF21 RPS20 SCAND3 MRPL11 PSMC4 CAPZA1 ZNF512 NACA EPCAM MET RPS26 CHCHD3 CALML3 RPS23 KRT19 NOP53 KRT18 CTSD IFNGR1 EEF1G FKBP2 SLC2A1 AGK CCT4 MFAP3 PPP1CC GAR1 PHF5A MIF GAPDH YWHAG HIGD1A ATP5F1A ZDHHC9 PTGES U2AF2 ZDHHC5

Column: mmc2.xlsx-Supplementary_Table_S3-Unnamed_2
Caption: Supplemental Figure S6
Genes (643): RTCB SDHA CCT3 TXN2 RPS3 RPL27 S100A6 RPL29 NPM1 PTGES H1-4 PRDX1 HNRNPA3 RPL34 RPL24 RPL38 RPL4 RPS16 MDH2 G3BP2 RPLP2 SLIRP COX6C PSMD9 SLC12A7 RPL19 ARFGEF1 AIFM1 FUS SHC4 OXA1L RPS18 CIP2A RPS4X H2BC11 RTRAF HGS ABO MRPL2 ATP5PO ARF3 TMEM33 TMX3 PSME2 CHCHD3 NME2 MT-CO2 FAU HNRNPU DECR1 ERBB2 DDX41 POLDIP3 RCN2 ILF3 DNAJC25 TUBA1A CALML3 RAB13 PDIA3 TUFM TSLIG3B RPS19 ANXA2 LDHA PSMD7 GNB1 BAG2 AGR2 C11orf98 DYNLRB2 RPS7 MCTS1 AGK PSMD2 CTSC HSPB1 MRPS35 SART1 SLPI H3C1 PTK7 PRDX2 RRBP1 RPS29 MARK3 MRPL57 RPS15 DPY30 EHD1 H1-10 DNPEP NDUFS6 H2BC12 HNRNPC RPS14 TMEM59 H1-2 SLC16A3 ENO1 EIF4E UQCRH KRT16 PSPC1 DNAJA1 SLC25A4 CDH6 MIF PKM MGST3 MRPL23 RPS17 APRT DNAJA2 PDXK RPL18 RPS27A HSP90AA1 SRP14 RAMAC ATP5MF PSMC3 IMMT SLC39A7 RAB34 IL13RA1 HOXB7 SUB1 PARK7 MFAP3 RPL13A DSTN KRT2 YWHAH RHBDD2 STK39 HUWE1 SH3PXD2B PTPRE RPL23A KRT10 MARK2 LYN NEDD4L PRDX5 SRP72 RPL18A KRT14 IL6ST PFDN2 LSR CSTB RPL30 FAT1 PSMC1 H2AZ1 LTF RPS26 MAP4K4 HNRNPAB GNB2 SPATS2L SH3BP4 PCBP1 ATP1A1 CALML5 MYADM SLC30A1 ERGIC1 MRPS17 ACTBL2 STAU1 ATP5MK VPS35 SFXN3 RHBDF2 PPP1CC S100A10 CHTOP TECR RPL23 NSMF XPOT DSG2 SNX27 COXFA4 PSMD13 EPHA7 TEX261 XRN2 MYCBP SSR1 CALM1 CLSTN3 RPS27L SERBP1 PPP6R1 RPS12 RPS10 BCLAF1 PWP1 RPS2 LRP10 HACD3 ERRFI1 YWHAQ NTPCR SDF2L1 SLC25A10 MDK ZFP91 KRT6B RPL37A RAB8A YWHAG RPL35 CCT4 CFL1 MTCH2 SNRPD1 KCNJ18 HNRNPD HNRNPA2B1 EWSR1 TNPO1 B3GNT3 MRPS15 TNFRSF1A RPL26 TNFRSF21 GNAS CPT1A PSMC6 SLC2A1 RPS15A ACAT1 DNAJC19 OSMR SEC61B TFG PSMC2 YBX2 GTF2I SNRPD3 JAK1 SCAMP3 FLG2 ARL1 DDA1 TPI1 TNFRSF10B TNFAIP2 WFDC2 PSMA5 KRT17 PABPN1 OCIAD2 SKP1 FDFT1 CDC37 PSMD6 MCRIP1 PFDN1 SLC25A11 PTPMT1 PIGR LRP5 RPL6 FBXO2 IPO4 NACA MYL6 UBASH3B SLC25A18 ARF4 KRT8 COQ5 NONO SSBP1 KRT74 KRT9 IGF1R CTSD SDCBP CTNNA1 RANBP1 EIF3J GDPD5 FKBP2 ATP5ME PNKD THRAP3 PNN ATP1B1 CPD RPL21 GSTP1 RALY AHNAK HPRT1 KRT77 APP PABPC1 CACYBP KRT24 CCT6A CLTB STRA6 JUP PSMC5 RPL7A TUBB6 MYRF SNTB1 DNAJB2 RPL36 PSMA7 FLOT1 LRP12 PDIA6 HSPA2 VDAC2 RNF149 RHBDF1 H1-3 SLC25A1 HSPA1L UQCRC2 HIGD1A LSM14A C1QBP ARFGEF3 MTCH1 YBX1 MRPL54 HNRNPK TM9SF3 CTNNB1 RPL31 KRT19 SLC25A13 PSME1 RPL7 DYNLL2 ASPH HSD17B12 TMEM126A ATP5F1C B2M PABPC4 FBL ZNF579 SLC25A3 RPL28 DNAJB6 RPL3 STXBP3 RPL17 MRPS23 EEF1G PRKDC DDR1 NOTCH3 ATAD3A ATP2A2 GAR1 HINT1 TECRL H1-0 HNRNPA1 KDELR2 TOMM22 GNAI3 RPL36A B4GALT5 DDX3X SPTLC2 MYL12B ZNF219 HNRNPA0 LGALS1 SFN RPL10A KRT1 SSR3 SNX3 S100A9 VAPB DCD H2AX PSMD14 CSE1L YWHAZ ISG15 RPS13 CNP S100A4 DNAJC30 RPL27A RAB38 RPL22 TMEM45B SFXN1 OR2L2 VPS29 DDX28 ALYREF AHSG HLA-B RPS24 TIMM50 KRT6A ALDOA FXYD3 RNMT PHGDH ACO2 TSLIG3A MRPS12 SLC20A1 RPL11 ATP5PF TUBB RPL36AL MGST1 IL1RAP CALU NOP53 CCT5 HSPD1 PCDHGB5 RBM14 SSR4 EHD4 CPNE8 KRT5 NOL7 RPS28 TUBB4B ALB SDF2 PCMT1 TMEM165 HLA-C SDF4 NHP2 PSMD11 SLC12A2 PDK3 GRB2 PGAM5 SERPINH1 KCNJ15 HSPA5 SLC25A12 SRP9 HSPA9 EPCAM RPL35A ATP2C2 ARRDC3 PSMD1 SLC35B2 RPS6 KRT18 CDC50A PRSS3 HSPE1 CTNND1 HSPA8 LMNA DDX6 CDC42 LPCAT1 CCDC74A SEPTIN9 DHCR7 RPL13 IFNGR1 FYN PTPRU SLC3A2 ERLIN1 H2AC4 H1-5 CLTA MMS19 NOTCH2 RPL12 MRPS7 TCF21 NDFIP1 SFPQ ERH SEPTIN7 CDCP1 GRN ATP5F1A SLC25A6 S100A11 PRDX3 SLC39A1 NUCLEOLIN HSPA1A DNAJB11 RPS20 GNAI2 RDH10 SHROOM3 DKC1 LEPROT KRT7 IPO9 SQSTM1 TRMT112 RPL39 RAC2 EGFR RPS21 ATP5F1B GDF15 SEC61A1 HNRNPH1 ISOC2 RCN1 DPM1 RPS25 ITCH SPINT2 RAI14 HNRNPUL2 S100A13 PTPA LANCL2 PFDN6 SQOR ALDH1A3 SNRPD2 PSMD3 ATP1A3 TUBAL3 EPHA2 KIAA1217 PTPRF COQ6 PSMB1 GATD3 LSM14B XPO5 SRSF3 IGFBP3 RPLP0 CXCL1 ACTB PLXNB2 RBMX H4C1 LDHB TGFBR2 RPL10 TUBA4A HSPA6 HSP90AB1 COXFA4L3 DNAJA3 SLC39A11 PSMA4 RPS8 TMEM263 RIMOC1 MRPS18A PCBP2 HNRNPUL1 MRPL14 ELOB RPL8 YBX3 HNRNPM XPO1 PCDHGC3 ACACA EZR BSG HLA-A MYH9 CMIP HNRNPDL NIPSNAP2 GCN1 RPS5 ITGB4 CIRBP MAP7 DHCR24 PRRC2C EEF1A1 CYFIP1 KRT78 RPS11 RPS27 MYOF RACK1 MICOS13 CDH1 FN1 HOXB6 EMD PPIA RPS3A TAF15 RAB27A FHL2 ATP5MG CAPN5 FYTTD1 SURF4 SLC25A22 CHTF8 TFPI2 TXN CAPZA1 ARHGAP9 MRPS28 SLC25A24 SHC1 RPL9 ATAD3B SLC25A5 STX6 RPL14 ROBO3 RPS23 NOP16 RPS9 KPNB1 RPL32 HRNR MMP14 GLUD1 TFRC GAPDH RER1 S100A8

Column: mmc2.xlsx-Supplementary_Table_S6-Unnamed_2
Caption: Supplemental Figure S6
Genes (120): ATP1B1 TPI1 NOTCH1 FBXO2 DNAJB11 JAK1 MT-CO2 EPHA2 ANO1 SHC1 HADHB ERRFI1 EHD1 PSMC5 DSG2 SDF2 PSMC6 PSMD11 CNP SLC25A1 SLC25A22 TMEM165 TMEM59 SSR1 ITCH TGFBR2 EHD4 LANCL2 DDX28 GRB2 CTNNA1 PSMA4 PTK7 TECR DHCR7 ATP1A3 UQCRC2 PLXNB2 ARF3 XPOT PSMD14 SPINT2 RDH10 PDIA3 NOTCH2 PTPRE IFNGR1 SDF4 RAB8A SMURF2 NOTCH3 SNX12 TMEM33 HIGD1A AXL SLC12A2 TNFRSF21 SLC25A24 SLC12A7 ARF4 IPO9 OSMR SLC39A1 SDCBP CPD LSR PSMA5 ATP5MK SLC25A12 EGFR HLA-C COXFA4 MRPL54 SEC61A1 CDCP1 ATP5MG NEDD4L MTCH1 FHL2 SQSTM1 PSMD3 ERBB2 SLC25A13 NOL12 PCDHGC3 RNF149 SLC16A3 SNX17 PLPP2 ITGA6 ASPH LRP10 DNAJB6 MRPS35 SLC3A2 SLC20A1 SQOR MET ARL1 PTPRF CDC37 IL4R PSMD7 CTNND1 DPM1 PSME2 SNX3 ZDHHC9 TFRC ITGB4 LPCAT1 PSMD1 SHC4 DDR1 IL1RAP FYN TMEM126A EPCAM CDH6 CTNNB1
